Paper: PMC7291110
Gene lists read by software from the paper's tables and supplementary files (Rummagene). Names were converted to human gene symbols, whatever the organism studied; row order is not kept.

Column: genes-11-00491.nxml--SYMBOL
Caption: in Large White, Yorkshire, Landrace, 1 SNP in Berkshire and 10 SNPs in Duroc (**Table 2**)  SNPs (Single nucleotide polymorphism) associated with TNB (Total number born alive) presented in the Pig QTLdb (Pig Quantitative Trait Locus Database). Ensembl db, Sus Scrofa 11.1 (NA—This variant has not been mapped on Ensembl db, Sus Scrofa 11.1)-ZBTB2ZBTB7CGABRG3GABRA5GABRB3UBE3ASMAD6PIP5K1BFNBP1CTTNPYGMLDLRAD3ANKRD31SV2CFSTL4PCDHAC2DPYSL3LMTK2AUTS2HS3ST4IGSF6SHISA9ssc-let-7a-2IL1R1NOL10UAP1SDHCAPOA2CERS2DDAH1WFDC1CDH13FUT2KAZNUBXN10ZDHHC18ZFYVE9DSTABCC10SIN3ASLC25A21STXBP6CMTM5RYR3KCNIP4CCDC149UCHL1ATP8A1KCTD8CWH43U6NR3C2CASP6MCUBNPNTC2CD3MYO7AGRIA4AGMOHDAC9SEMA3APHTF2MARK1NRP1PARD3NUFIP1ENOX1ANKRD40MSI2VMP1ASIC2RAB11FIP4THRBNEK10ARHGEF3CEP63CLSTN2CHODLTTC3PNOCTMEM132DBICC1LRRC20RGRIDESORBS1ENTPD1ZNF518AOPALINSEC23IPPTPREMTX2IGFBP2IPO11DLC1COPG2HECW1SUGCTPHKA2TENM1
Genes (98): ABCC10, AGMO, ANKRD31, ANKRD40, APOA2, ARHGEF3, ASIC2, ATP8A1, AUTS2, BICC1, C2CD3, CASP6, CCDC149, CDH13, CEP63, CERS2, CHODL, CLSTN2, CMTM5, COPG2, CTTN, CWH43, DDAH1, DLC1, DPYSL3, DST, ENOX1, ENTPD1, FNBP1, FSTL4, FUT2, GABRA5, GABRB3, GABRG3, GRIA4, HDAC9, HECW1, HS3ST4, IDE, IGFBP2, IGSF6, IL1R1, IPO11, KAZN, KCNIP4, KCTD8, LDLRAD3, LMTK2, LRRC20, MARK1, MCUB, MSI2, MTX2, MYO7A, NEK10, NOL10, NPNT, NR3C2, NRP1, NUFIP1, OPALIN, PARD3, PCDHAC2, PHKA2, PHTF2, PIP5K1B, PNOC, PTPRE, PYGM, RAB11FIP4, RGR, RYR3, SDHC, SEC23IP, SEMA3A, SHISA9, SIN3A, SLC25A21, SMAD6, SORBS1, STXBP6, SUGCT, SV2C, TENM1, THRB, TMEM132D, TTC3, UAP1, UBE3A, UBXN10, UCHL1, VMP1, WFDC1, ZBTB2, ZBTB7C, ZDHHC18, ZFYVE9, ZNF518A
